Gene lists read by software from the paper's tables and supplementary files (Rummagene). Names were converted to human gene symbols, whatever the organism studied; row order is not kept.

Genes (266): ACTL6A, ZNF675, MRPL21, SEC24B, NUP62, NUDT5, SFXN1, RYR3, GNAT2, SNU13, SRRT, KCNK1, SEMA3E, TMED10, SNIP1, CALM2, HIF3A, PIKFYVE, MEGF10, TBC1D20, NEFH, DMBX1, HLA-DRB1, SH3GLB1, MRPS5, WIPI1, HEYL, SIM2, RTN4R, ADRA1D, DNM1L, CLDN7, TXLNG, ZBTB38, HLA-F, B2M, BBC3, SIRT4, BCL2L11, SMARCA2, LMTK2, TNP1, RGS20, KCNK4, MAGT1, NASP, CIB2, LAMTOR5, DPM1, SNAP23, DSCAM, CDKL1, FKBP15, CD9, DHH, PASK, PDGFRA, ELANE, DHCR24, ADGRG1, STK32A, ASL, CD74, DNAH2, INPP5J, CTSV, NTHL1, OR52E4, PRICKLE3, CD40LG, SLAMF1, IL20RB, B3GNT9, BNIP3, GPX1, DUSP9, PRKCI, CDKN2B, MYBL1, AQP1, GCH1, JAK2, CENPI, IFT46, CRCP, SMAD9, BRPF1, GRIN3A, OR5D14, LRP5, WIPI2, NDUFA13, ATM, SMAD3, PXDNL, ATP1B3, RAB5C, SLC11A2, MTMR2, BTRC, HTR2C, DLGAP3, RUNX1, ACER3, ABAT, MYC, DCTPP1, FBXW7, KIT, ATF2, AVPR1A, SPIDR, NTF3, CRNKL1, TLR3, GATA2, NAIP, CLNS1A, USP33, UQCR10, BMPR1B, NUP85, RAD51, CHST5, STX18, CTNNB1, SERINC3, RALGAPB, MAN1C1, LIPA, AFDN, MAPK14, CIMAP2, DMD, PPARGC1B, BAMBI, MYH14, OMD, HS3ST1, GTF2I, PRDX1, TINF2, CATSPER4, TMEM216, APEX1, MFF, STXBP5, PMVK, KANK1, AKAP5, EPB41L4B, CREBRF, SMG7, MMP9, MRE11, SOX18, CSE1L, ARL2BP, MRPL53, KDM3B, TMEM74, MAP3K2, UBB, SMO, SIAH2, CCR6, OR4D6, ZNF175, OR2L13, SYT1, APOBEC1, TRPM7, KLF3, ENOSF1, EID3, P2RY13, IRAK2, LILRB1, ZNF335, AGR2, ADAM8, KCNAB2, ITGB8, ADM, RUNX2, BNIP3L, SOCS3, SLC12A4, STK25, HNRNPF, DDR2, DEFA3, FKBP4, MAP3K14, CDKN2D, MSX2, CDX4, TP53BP1, LRTOMT, PLA2G1B, MSTN, SLC6A19, PTPRJ, AP1M1, SBNO2, TRPC5, DNASE1L1, RING1, LUM, PPEF2, CETN3, CCNE1, SMAD5, LSM4, KIF26A, SLC33A2, VPS36, NR2F2, FBXO7, TOR1AIP2, VPS18, PSMD10, P4HA2, VCAM1, ADGRA2, REXO2, RAP1A, TIMM21, XPC, NRP2, USF1, SMC1A, GHRL, AIRE, HK3, GAL, ELL, FLOT1, NCK2, ACOT2, OR5T1, HOXD8, AP2M1, MYH2, AGBL1, TMBIM6, CCL3, UMPS, RBX1, HTR1B, DNM3, MANBA, EBF2, ARHGAP1, TADA2B, WSB2, MED8, KIF3B, SMAD1, JAZF1, ADAM9, PEX26, TBXA2R, THRA, CCNG1, AKAP1
Column: pone.0200003.s006.txt--Unnamed_588

Genes (255): PRKCA, C2CD5, SPRYD4, GSK3B, ZMAT3, BUB1B, GRIK4, MKKS, THOC5, FAU, SKA1, GRIN1, POLR3K, NARS2, GHRHR, GREM1, FGF22, WTIP, YBX3, ZFAND2A, PCBD2, SPPL3, USP17L3, WNT5B, ABCC1, IST1, PRKRIP1, PTPRB, CHRNB4, USP24, DNM2, NR1H3, AVP, FZD2, SLC34A1, MFAP1, ALOX15B, DOCK7, P2RX2, TAF12, HEBP1, CCKAR, DGKQ, PELI2, TFDP1, AMIGO1, HSPD1, ADRA2C, RGS13, PPEF1, OR11H2, DEUP1, KCNA1, HLA-B, COL18A1, WHRN, OXT, AXL, MEF2C, PIAS3, WNT3A, SMC1A, GRM4, VDAC3, NUP54, DND1, HSBP1, NDUFB11, H2BC21, AP2A1, NACC2, MELTF, RIGI, PPAT, RBMY1F, SP110, NUP210, B3GALT2, C2, STRADA, CAPN3, SYNE4, BLOC1S4, ST3GAL2, CAV3, PANX1, BDKRB2, COPZ1, MSN, PACSIN2, VAX2, PSMD11, FGFR2, POLN, RIPK2, CKMT1A, FASTKD5, ARL3, STC1, EIF4A1, COL24A1, FOXL2, CSNK1A1L, MEOX1, ADGRG3, IL3RA, SLC25A15, MEIS2, KCNH2, ACIN1, RAB35, CD24, FANCM, POU1F1, FOXRED2, SERPINF2, MFNG, ECM1, GHR, PPP1R9A, RHAG, TSPAN32, PCSK9, RGS6, ATP6V0D1, CCL15, CCDC78, LRRN4, LTA4H, ATP6V1G1, CYP3A5, HTR1B, SMAD7, FOXP2, SALL4, HDAC3, PSMB2, ATP8A2, SULF2, MYH10, CEBPA, TLR1, IL17RB, IL19, PLEK2, EDN1, WIPI1, PAX8, PDE4C, PPP2R1A, TOP1, CCL8, PPP6R1, PSMA2, GRK2, VIL1, RAN, CEND1, PRSS37, CCL2, GPC5, FLRT1, ATP5IF1, OR7D2, POU4F3, CXCL10, SLC46A1, LPIN3, AP2S1, CDO1, NOC2L, SLC25A6, GNG2, JAK2, SCNN1G, NFKB1, HERPUD1, HOXA7, TSSK1B, P4HB, PIP5K1A, SLC22A3, PPARA, ESPN, PCBP4, IL15RA, COL4A3, PCNA, CEP55, SLAMF1, TRAF4, LRRK2, CDC37, ABCD2, EGFL7, SLC26A5, C4A, NCS1, CTSZ, ROR1, IFNA1, SRGAP2C, FYRD1, PML, NUP58, OMG, CBS, PRG3, PLAAT3, BTC, FGF9, ADCY2, ZNF623, MASP2, PIK3R3, ST3GAL4, TOP2A, ITM2B, KRT14, ANG, NTRK1, CEP68, DCUN1D3, SPAM1, FBXO9, MAP4K1, CLCF1, HMOX2, TUBG1, TWIST1, KLKB1, EMX2, SFRP1, PSRC1, PRDM1, CD46, IGSF6, CYBB, RHOC, ALDH6A1, DDX17, UGP2, MTOR, CDKN2B, PANK2, PGP, CCK, MTM1, ABCA1, ERCC5, RXRG, RIC1, CTTN, BOP1, ARL6IP1
Column: pone.0200003.s006.txt--Unnamed_589

Genes (254): PPM1K, TERT, OR6C75, DMD, CASR, OR2A25, KCNK1, NEK10, IL12RB2, LGR5, POLR2J, S100A11, PTGER3, MTG2, NDUFS1, LCK, ADAM17, CBFA2T2, AICDA, WFDC3, SF3B6, SLCO1B1, CDKN2A, CCR10, PAK4, PBRM1, PTHLH, NF1, UBQLN2, KRAS, BTLA, ANG, TMEM175, SNCA, USP22, KLK8, ASH2L, CRABP2, UQCRQ, IL17A, MTOR, MSX2, B3GALT5, DNAJC21, ABCD4, SEZ6, H4C1, TOMM7, TUBGCP4, PCNA, TBC1D25, RSPO3, PRPF6, NTRK1, SKA1, GCLC, F2R, GATA2, PDE7B, ABL1, GPR68, BGLAP, MSH2, NECTIN1, BTBD3, CITED2, AGL, HES5, PDE11A, MBL2, TRPV4, ZMAT3, ZPBP2, FLOT1, FGFR4, CCNE1, AGER, PTGIR, OR5B2, AGAP5, XBP1, PBLD, GIPR, PELI1, RENBP, STYK1, RFX6, CYP27B1, HRC, ZNF658, UBTF, CUEDC2, SNX25, UNC119, RYR2, HCST, FARS2, PSMD5, UBQLN4, ACTL6A, RPS15, ATP5F1A, TBXT, SLC30A3, TBL2, CACNA1A, NLRP2B, LOX, DNASE2, FOXH1, SHC4, FUT8, KRT19, FLNA, PDHX, SBK2, ADGRA2, ZDHHC19, ADAMTS9, MCM7, TG, SFPQ, OR10A7, ABCF2, IL5RA, INSM1, H4C4, IRAK3, TAF4, BYSL, PSMB3, BBS7, FGFR3, RASAL1, C4A, USH1G, NR1I3, USP6NL, MICALL2, LRRK2, POMC, PDCD6IP, CAV3, ZNF543, DLG1, RBPJ, ING2, HNRNPA2B1, ZC3H12A, CRK, NDUFA12, HYAL2, ADGRG1, DEDD, ARG1, ITGA4, GAMT, MUS81, NOS1, SULT1A2, PLEKHA1, CORO1B, ROR2, OGG1, STMN3, CNGA4, CCR6, EPAS1, P2RY12, MMP2, TAF3, RBL1, PROK2, UBN1, CD36, SH2D4A, CPT1A, CASQ1, CXCR4, BRAF, SPTBN1, CHRNA1, SLC17A1, BICDL1, CD40, TBC1D13, DENND4C, TDO2, CLIC4, EVL, PTPN14, MEF2C, ENG, FBXO40, ANGPTL3, CENPE, RELN, ELOVL7, VPS29, SACK1B, TEC, ME1, MYLK4, CNTNAP5, MST1R, GJA1, PCDH11Y, PHPT1, ERMP1, ADM, RPS8, EIF4E, ZNF274, VPS52, ROCK2, OR2T5, SDF2, PGAP2, PLP1, COX8C, AP3B2, DUSP6, MLX, PHF5A, TRIO, DENND2B, E2F4, HCN4, SLC25A16, TDRD7, UCK1, RASSF1, SYNE4, DOC2A, SLC1A4, PLAT, CCL17, ENPP1, CEP250, RPRD1B, POC1B, OTC, SPHK2, SYT1, ARF1, TP53, ALOX15B, PSMA3, HYAL4, GPS2, BIRC6, CASP4, RLN2, NOC4L
Column: pone.0200003.s006.txt--Unnamed_590

Genes (260): DKK4, SLC25A40, UBXN2A, SYNPO, USE1, PGK1, CDH23, B3GNT5, COPS5, ZNF738, PCDHB3, AKAP7, NCOR1, PLD1, MAP3K20, SARM1, STK26, NLGN1, MAPT, GPR119, AKT1, PRELP, EGR2, UCHL1, NFAT5, WNK2, DTNBP1, BAMBI, SIRT6, PLEK, GNB5, METTL14, PLEKHF2, PLAUR, KL, GHRHR, PSMD8, GPAA1, WWP2, ANO1, LRP4, PRLH, APOBEC1, SIRT1, PRKD2, KRTAP4-4, LURAP1, BUB3, STK11IP, ELMOD2, PRR5, ADAM17, PTGER2, LEPR, KCNJ10, ARL4A, OR5K2, GABRR3, AJUBA, NOTCH1, HECW1, TERT, RBBP8, KCNS1, CD36, RNASEH2B, ERCC2, PLAC8, UBE2D1, KCNN2, SLC25A36, IGF2, UNC13C, ZMYM2, RBP3, C1QTNF12, PLVAP, TIMM21, DAB2IP, LCE2D, KIF14, UBE2A, GRK6, KCNIP2, STK25, PPBP, HSP90AA1, HDGF, FBXO32, OR2G6, PHACTR3, L1CAM, NUDT16, MYC, TXN2, CBX5, NSD1, PROS1, RPS3, FBXL4, OR4K13, AGER, CEP85, CIITA, CCL22, NCBP1, SPINK4, KCNE4, RREB1, SUDS3, HLA-DQB1, SGPL1, ACTC1, DNAH7, PRKAA1, TERF2, HGF, NKX2-3, ZNF217, MAP3K12, ATP5MGL, ANXA5, ARHGAP6, CIMAP1A, IRAK4, CLTA, BBS9, DNAJC11, XCR1, EXTL2, HAMP, DSG2, RAMAC, CTC1, CHP2, STK11, AGL, NLRP3, NEGR1, COG7, MRC2, PPARGC1A, RP2, ACTA1, MRGPRE, PYCARD, ARPC5L, DAZAP1, PSMD11, IL7R, IL2RB, HMGA2, MIXL1, H4C13, TSPYL6, GDAP1, TCF7L2, AKT2, EDNRB, FKBP1A, DIAPH2, GPC6, PRSS55, HIF1A, TRADD, GRIN1, AKAP8, P2RX5, MBOAT2, GLI2, PKD2, DDX42, SLC51B, DEFB105B, HCN3, FZD3, USP4, CCDC28B, BCL2L12, ZNF35, CHST12, CHADL, BCL11A, CRYAA, AGFG1, ACVRL1, BCL2L1, STAP1, HRAS, TCAP, MRPL15, TNFSF4, MGMT, MAPK11, NKD2, SGIP1, PDCD5, NUP214, CFTR, COBL, MGAT4B, TSGA13, ASRGL1, CAPRIN1, TRIM38, RABGAP1L, SACK1D, EDEM1, SLC8A1, CAPN9, NBR1, MRPL54, VHL, ZNF3, PRKCZ, C1orf210, B3GAT2, NSG1, CHEK2, HMGB1, ITGA6, ACP2, ZSWIM6, PBK, SYNGAP1, TIRAP, NOB1, MFN2, KRTAP21-3, CHML, NETO1, GCGR, TDRD12, TIMM10, NLGN4X, RPL8, VRK3, RPE, GHRL, CERS2, TLN1, OR5B12, GPLD1, GPRC5B, ENO1, GLRA1, TWF1, APOA4, CXCL12, HOXC4, LRRC41, RRBP1, SPI1, PARN, SPINK5, FUBP3, SOX2, PTGER4, RBPJ, PRKDC
Column: pone.0200003.s006.txt--Unnamed_591

Genes (261): PHLPP2, CHD3, ERCC4, EDN3, TMBIM6, CCRL2, TRAF6, VCP, PDGFB, PSMD12, STRADB, SNAPIN, TSPAN32, SAA2, NFKBIA, FUT2, CALB2, CDC42EP4, CCND1, DRD5, PTAFR, TTF2, PRAMEF11, NTRK2, TPBG, HCRT, TMEM14C, ATP6V1E2, CMPK2, COPS8, STC1, MAP1LC3B, F12, SLAMF1, BMP7, KLK14, KCNK16, GAL, DYNLL1, ESR1, ABCF1, SKP2, SEC61A1, MFNG, GRIK2, LIN7C, ALOX12B, COA3, TRPV6, CPEB3, TAF1, DZIP1, SNAP29, ATG7, SNAI1, TDRKH, RPS18, RPTOR, IDH3G, BCL6B, P2RX6, FGG, SNX6, IL6, TSC22D1, PCDHB12, URB1, EN1, SIRT1, PRPF40A, PDGFD, HPX, PARD3, SLC25A5, UGT1A9, FGF5, YWHAG, FZD4, PDCD4, NSG1, MAP2K6, SGCD, SPATA24, PIK3R1, ATP4B, CAST, F7, RNF43, CD55, TRAM2, DCTN4, NUSAP1, ITGA11, GNG10, ABCA5, FMN2, FBXO43, GATA2, IL6R, C5AR1, HTR5A, SOCS5, CLIP1, UBB, TNFAIP3, BLNK, PTPN23, HELT, CCL19, FBXO32, PNLIPRP2, WNT11, ACOD1, CSNK2A2, BID, ACER2, CCL13, CDC25C, GDI1, OR4A16, DVL1, SYT1, PARK7, ZNF281, MET, TTLL10, SCAMP2, CD1C, MGAT4A, CREB3L3, RALBP1, CYLD, RPS6KA2, GZMA, MASTL, OR8U3, OPTN, RPL39, SHC1, DMTN, QKI, MYBL1, CDC42BPG, MGAT5, SLC18A2, GCM2, PER1, DEPDC1, FGF19, PRKAB1, USP17L1, WRAP53, PLXNA4, TNF, ACKR5, SSTR2, ATP6V0D1, SUV39H2, OR2S2, ST6GAL2, RHBDL2, SLC22A3, PDK4, ITGB6, AMT, CORO6, PSEN1, PITPNB, HMG20B, CYP17A1, FIG4, DRD4, ANGPTL4, PSMC4, APP, DUSP18, GTF2A1, DLG5, CRYAA, STAT3, TMTC2, ANXA1, TNFRSF1A, SLC46A2, SST, EHF, SMARCA1, MUC6, PLXNA3, RNPEPL1, PDSS2, HOXC8, RPL13A, NDC80, FOXS1, KCTD12, NUP93, PSEN2, STX18, PPM1A, LIF, CIB1, PRKAR2B, TPCN1, MINK1, ARID1A, ZFP91, RIPK3, CATSPERZ, FZD5, ESRRA, TNFSF18, DACH2, RPL37A, PAFAH1B1, PHACTR1, KCNMA1, MAD2L1, NRAS, SMARCA5, CST3, ZPBP2, PURB, S100A16, SLC7A7, TAGAP, SLC9C1, S1PR4, AVP, FGF23, EMC3, TBC1D8, GRIN2D, NDUFB8, BBS4, TNFRSF13C, ULK2, PTEN, SHTN1, CALR, SOX9, RBM4, NRP1, NOTCH2, ABAT, FADS3, CROT, CDK1, FAS, GJA10, GRIN2A, RASGRP1, PCID2, CD40LG, GNA11, OR52I1, GRIA4, FAR1, NAPA, BLOC1S5, ELF5
Column: pone.0200003.s006.txt--Unnamed_592

Genes (258): MAP1B, CCL3, COX7B2, CYB5D2, SRGAP2, IFNLR1, SLC3A1, PRKAA1, GHSR, UTS2, CRAT, AZU1, DEFB116, PTGES2, MED6, GAS6, GLS, GABRG1, IFNA21, HRH4, TOR1A, PUM1, VWA8, PKLR, COLQ, SLAIN2, HIP1, EN1, PSEN1, P2RX1, VTI1A, SATB1, GABRE, HSPA1L, NECTIN3, DNM1L, TOB2, CD8B, COX15, CST11, RNF151, TDG, STT3B, PPP1R1A, POP5, FRAT2, PSMD9, FUT8, AQP8, MTF1, ACTN3, JTB, UBA52, SOX15, PRAMEF4, MORF4L2, PCDH8, TACR1, DCN, GRM3, ARCN1, ENO1, MCF2L, KRT9, PRSS36, AHSG, NUTF2, CAB39, CRH, OAZ2, TYW5, OR52I1, U2AF2, HSP90AA1, CCNC, ZCRB1, VAC14, FSCN1, MTRFR, MBD3L3, AP2A1, SERPINF1, RPS6KB1, MGARP, ANGPT1, BGLAP, NRIP1, BATF, KIF5B, ZFHX3, CCP110, OSR2, PRKAR2B, XPO4, TBC1D10B, NINJ2, CBX3, AMIGO1, MRPS18C, PHETA1, AP3D1, RAB11FIP5, LAMTOR2, ATP4A, RAPGEF2, RXFP3, DHX9, SETD1A, C1R, ZACN, COMMD1, PLCB1, AP3B1, C1QBP, BCL2L1, PTPRA, ZNF280C, SCG2, PHF23, GPAT4, DBH, ACER3, ATCAY, LTK, TLK2, OCRL, OR5K3, CCN1, RALB, PSMD1, SEMA4D, PYCARD, LHX4, NTF4, MCF2, JAKMIP1, OPN1MW2, SPPL2A, TOP2A, DRD1, DLG1, DNM1, SHANK3, TDO2, FBXO31, ADIPOQ, GMFG, TNK1, IFRD1, CDK12, CYP2A6, OR5I1, CD58, ERP29, B3GLCT, NEK11, COL4A1, DDX10, KCNH8, FSHB, PARP4, CTSS, SLC1A3, NEDD4, LHPP, RAB39B, VAMP2, JUN, AHR, RAB3IL1, APPL2, TNFRSF14, CLN3, MUSK, PSMD13, SDHAF1, MEOX2, CDK5, TGFB1, HPGD, MIP, ETV7, RNF14, NODAL, GATAD2B, SGPL1, PFKP, FGF7, POLD4, USP15, AK8, VWF, CXCL1, IFI6, HEXIM1, ZNF18, SORCS1, SHANK2, CHAF1A, MAS1, FADS1, RIMBP2, MAP2K5, RGL1, CDH2, GSK3A, RMP64, SLIRP, KRT38, BRCA1, SSTR4, WDPCP, SAA1, MBOAT7, RBL1, RNF44, AXIN1, ATP6V1G3, GLRA1, EQTN, ADIPOR2, NR1H4, AGPAT1, BET1L, ACOX1, HIC1, TRAM1, PSMD11, GJB6, RPE65, SLC25A23, TBC1D25, RD3, THY1, DENND1A, UMOD, CD74, PRKAB2, AVPR1A, DMAP1, KRTAP6-1, RPL31, CASP7, APOC4, DAZAP1, TEKT2, OR2T1, MARVELD2, OR2AK2, GCNT7, F2R, SNAP47, SLC39A10, SPHK1, TLR9, GOPC, ARHGAP35, KRAS
Column: pone.0200003.s006.txt--Unnamed_593

Genes (260): IRAK1, ASTN2, COPS3, FNIP2, ZCCHC17, UGP2, PAQR5, MIP, VCAM1, AKT1, NEK6, VPS52, ARHGEF4, COG7, CTR9, SCARF2, EGLN3, SLC12A3, GRIN2B, MAPRE1, C8A, KAT2B, MAP3K4, SV2A, IMMP2L, TWF2, SEMA3A, ATP1B3, TRIM32, RPLP1, CATSPER1, UBE2I, UBB, DNMT3A, PCK1, OR52L1, SIGIRR, PIP5K1C, GRIN2D, GPSM2, S100A10, PABPN1, FZD10, SLC18A2, LCK, FAM20B, DHFR, NOTCH2, ADH1A, POSTN, MEIS3, RBX1, FBL, TCAF2, MBP, FGF9, SLC10A5, NCSTN, WNT16, DLC1, SECISBP2, OR10G4, SOX4, PSMB8, STX1A, RBMS3, EMX2, ESR2, MTAP, TRIM28, TRPC6, SOX10, MRI1, GNG5, WAS, ABI2, TIGIT, IQGAP2, DAPK3, YWHAZ, LIN28A, P2RX7, ELAC2, SNAI1, RGS14, CDK6, KITLG, IRAK3, MYH9, MED1, CREB3L3, FGR, CCNG2, MADCAM1, AVPR1B, KCNS3, ARHGAP29, SLC12A6, LARGE1, OR4D2, FGF18, PKP1, MAP3K7CL, TUBA1A, RPL39L, LMO1, OR1N2, VAMP5, STMN2, H4C14, CIART, GJD4, BAD, SLC26A6, ABCA12, ROBO1, TNFAIP1, GAL3ST2, PRKD2, PDGFC, AKAP12, SEMA5A, KRTAP19-1, CHRNA6, PPP3CB, MYO18A, ONECUT2, FLNA, VEGFC, AZU1, POC1B, TRIM58, CORO1B, RSAD2, IQGAP1, RAB11FIP2, CREB1, AKAP9, ULK2, SGK1, GZMM, TNPO1, GCSAML, DDX4, CD24, FZD4, PDK3, SLC25A26, MAS1, SPP1, GTF2F2, SDHB, KCNAB3, ADRA2B, FOSB, AP4M1, AQP1, C1QTNF3, CD19, HLA-G, FKBP14, B3GNT5, STC2, PLAU, AP2B1, EIF4H, SORBS1, DAD1, PCYT1A, PIEZO1, CSNK2A1, IFNGR1, DLX5, SLC23A1, CPSF7, APP, PCDHGB3, UGT1A3, HEPH, PSME2, FOSL1, TNKS, TNF, OR2M4, LYN, TYR, BOC, FGF13, CX3CL1, ASH1L, CABP4, THRB, AGFG1, PDHA1, USP32, SNCA, CDC37, HSD11B1, ZFYVE28, LMOD3, GNAL, PSAP, RPL9, HSPA9, PIK3CA, CCND3, CEP85, SP3, PDE1A, MPL, BUB1, AGO1, ANG, MICAL1, PHB2, PLA2G2D, IL36B, KHSRP, VPS4B, SYBU, PIGK, CHP2, KLHL13, ILF3, ZNF772, INPP5J, MBD2, PSMB5, HGSNAT, FSTL3, CIB2, IL12B, PTAFR, WNT6, JARID2, EGFR, EVI5, NGFR, ZEB1, HOPX, SYTL2, SRP19, IFIT2, HYPK, ELAPOR1, RCC2, PNPLA8, DUSP8, CX3CR1, RAB8A, LYRM4, CHRM2, MAD2L2, OR10A4, P3H1, EVC, LRRC4C, INS, BAMBI, DUSP9
Column: pone.0200003.s006.txt--Unnamed_594

Genes (260): CLDN11, PPP2R5C, MAPK3, PHB1, PGK1, PLEK, WNT1, RHBG, CCDC63, DDX5, WNT10B, ASH2L, PALM, F2R, CHST14, CHRM5, HEPACAM2, NEDD4L, CDKN2B, RAN, BPI, ATPAF1, BIRC6, TYMS, SPRY2, MRAP, EIF4A3, MRAS, DCAF17, PROCR, ANLN, CHRNA4, MASP1, MERTK, ESPN, PON2, CRHBP, MYO6, CAV3, POU3F4, FCN2, POLD3, HAVCR2, CD79A, RNF40, SNIP1, NODAL, CLTRN, EIF4ENIF1, NPRL2, CSPG5, SRP54, TSSK2, AGO4, SNTB1, NMBR, PCSK5, MRPL2, AGTRAP, PTH, ADCY1, IL4, MADD, VARS1, RPE, FTSJ3, KDM1A, SHTN1, TEX101, RRAGD, GSR, ASIC1, HNMT, DHRS4, HPGDS, NDUFB4, ZNFX1, GSK3B, ZNF830, NOTCH2, PLA2G7, TEX19, SPRR2E, HES5, KLHL14, CAMK2B, SEMA4F, ZIM2, SLC9A9, RICTOR, MEF2A, AKT1, CAPZA2, FZD6, COL1A1, UBP1, AARS2, FASLG, RORC, CCL3L1, NFATC4, UBE2U, TRIB1, AP1S1, CELSR2, HLA-DRB3, LRRC38, P2RX1, GBA3, SOCS2, NPR2, PICK1, NGFR, USP8, MICB, P3H2, PAQR3, ENDOG, HOXA11, TACSTD2, ACVR2A, CHCHD3, SORBS1, RNF222, RAPGEF3, UBQLN4, COPG1, STXBP5, CHRM4, PRKN, OR1N2, PDE2A, ADAM22, HNRNPH3, KCNAB2, OR52J3, PPP3CA, TARDBP, MYOD1, ADORA1, CHN2, CRIPTO, KIT, NRN1L, PSME1, SPC24, PMEPA1, PRKAA2, FRZB, BCL2L1, NXNL1, CILK1, HSH2D, PPP1R9A, INHBA, HADHA, ORC1, PKD1L3, CLDND1, BLOC1S2, ULK1, HRAS, APOBEC3A, STX17, PLD6, CABP7, KRT5, ADCYAP1R1, PARVG, TAB3, SEMG1, APOBEC3D, MAP1B, GRM7, PPY, CRHR1, TMEM102, POM121, SLC30A1, WNT3A, EEF2K, MET, SIRT1, RAB6C, DCTN6, LANCL1, BCL10, GNGT2, CNIH3, HTR2A, SYN2, EGFLAM, ESRRG, ITGA2B, TSPEAR, FGB, SMN1, FZD3, CENPW, KIF2B, SYNE1, G6PD, ATP5MF, CCR1, DLG1, RHOG, ATAD2, LAMTOR2, DCDC2C, YES1, CSNK1G3, SLC6A11, MKI67, GCLM, ITGB1BP1, HDAC3, CENPN, MAGI3, MT3, PDPK1, UBXN1, CMTM4, MTUS1, TRIM5, CHRM2, TPPP, ZMYND10, CDK11B, DICER1, SLCO1A2, ZP1, TRPM5, AKT2, TNFRSF1A, SIN3A, PSKH1, ENTPD3, EIF3A, CDC23, ZC3H3, FASN, ACAD11, STK24, NNT, TRPC3, NTF3, DDX3X, HERC6, CDC42EP2, CSRP3, MPP2, CHRNA3, OPA1, FRS2, AIF1, FOXJ1, EIF5AL1, MRC1, TENM4, NRG4
Column: pone.0200003.s006.txt--Unnamed_595

Genes (252): ART3, OR10H2, CD59, BMF, FEZF2, STXBP3, CASP8, DVL1, FGF13, MORF4L2, ANAPC2, NPY, PPT1, OSBPL3, GOPC, AAK1, GDF9, PTPRK, MAP3K2, NUP214, ADAM15, STX1B, MAJIN, VIL1, PCNA, HIF3A, CCR1, NCOA6, TGFB1I1, AVPR2, SPCS1, ACAN, TNP1, CCL23, SPAST, KRTAP10-1, SLC6A18, TLE1, GEM, FGF16, RFX6, MRPL54, LGALS9, GRK6, RPS7, CCL20, AGT, CDC42EP1, SAMHD1, CACNB2, MAP2K1, PDX1, NDE1, CHD4, GCG, TAF5, ID2, BECN1, TUBB3, CLCA2, CDSN, TSPY1, BRCA1, ANG, SPAG9, CPQ, FADD, F10, FRZB, AMELX, FZD9, PPBP, TELO2, ANXA1, TTYH1, SEMA5A, NUP133, IRF2BPL, TBX20, SPART, CSPG4, PRKAR1A, CACNA2D3, POLR2J, OR56B1, RAMP2, PDE9A, SGK1, IFT52, ZNF385A, RRAGA, NLRP3, LY96, LRRC66, NR1H4, L3MBTL1, CASP8AP2, DHFR, OR52E2, DYNLT1, KASH5, PRKCD, PACS2, WNT5A, WNT10B, PCYT1A, DPYSL2, SLC13A3, CELSR3, RXFP3, PTCHD3, WWP1, UBR1, DCPS, CLTC, DFFA, ZSWIM6, S100A9, PPARA, SCN10A, TRPM8, NCOR1, CEBPA, LRRK2, BIRC7, LRP8, TESC, RASSF2, C9orf72, MRPS34, POU4F1, GLRA1, COBL, CDC23, HS3ST3A1, HLA-DRB1, PEG10, ETV3, RRP1B, IHH, PAIP1, CERT1, ERRFI1, SLC12A2, WNT16, KLF12, DPYSL3, TMEM67, TMEM131L, NSL1, FAM135A, SLC51B, PSME2, GJA5, EPHA1, PCDH20, PRKAA1, STRN3, FGF5, LIMD1, PRKCA, KIR2DS1, MPIG6B, PFKM, KRT40, CDK8, SENP1, INPP5K, CCNF, MCM7, SBK3, PREX1, DGKI, PIP5K1A, BCL9, DOCK8, NPM1, DPEP1, CACNA1H, GATA6, EPHA3, MTHFR, F7, LYN, OPHN1, SNF8, NR4A2, CDKN2A, DNAJA3, MMP2, NOD1, B3GAT3, ATP6V1B1, GRIN1, EXT1, EHD2, SORBS3, RNF40, DCTPP1, FOSL1, PARP16, MNT, LAMA2, PPID, MRPL23, GOSR2, RERG, TNNC1, BARX1, MRTO4, DRD5, LPIN1, RHOU, SLC38A9, ST6GALNAC3, TJP2, GIT1, RDH5, SHROOM4, GSK3B, CDC20, PDCD1LG2, CCR8, FGF1, NOD2, ZNF431, FERMT3, ARHGAP20, RAP1A, PDE5A, GMPPB, BMPR1B, RPL7, UBE2H, SNAPIN, SLC27A2, GP1BB, AIF1L, ATP7A, MMP1, EIF2AK2, DNM1, HOMEZ, FOXD4L6, ESR1, COPS3, PLXNB2, IL15, HLA-DQB2, RPS24, ST3GAL1, PRDM14
Column: pone.0200003.s006.txt--Unnamed_596

Genes (254): S100A16, KIF2A, TRAF6, CALM1, HSP90AA1, BIRC5, CCL8, LOC102724197, IL1RAPL2, DOK3, XRCC5, SLC30A9, CLPTM1, TCF21, CHD1, ANGPT2, PTGES, WNT7A, PTGFRN, UTP3, DDC, ATP6AP1, SRC, EIF2B4, BMI1, IQGAP1, FAM135A, MGMT, TLR3, GNMT, SIX3, PTEN, BEND6, PUF60, DRP2, HGF, PLEK, CFB, SCG3, HTT, GABARAPL1, LMNA, GAS2L3, KIF23, ZNF2, MAP2K3, ACTL6A, TMF1, FIS1, PCDHGB1, ATP13A3, ABL2, LHX1, C1QTNF6, BRCA2, HCLS1, PPP1R16B, ENG, MZB1, SMARCD1, PPIA, GAB1, CHD4, THEMIS, CTSV, RNF185, TRPV2, DYNLL1, NDUFA13, RNF6, CCDC63, TIE1, DNAI2, CEACAM16, KCNA2, WDR48, APOE, NPY5R, STEAP1B, ARPC4, PTPN2, TREX1, MACROH2A2, GRK3, PRKCZ, DENND2D, ISL1, SCAMP5, PRKCE, OR2T2, OPRM1, ALDH3A2, PSKH1, CCL7, HRH1, ABCC6, ADNP, PRPF39, AHR, PPP1CA, ZNF185, IARS1, NEIL2, DDX23, TGM2, CYP4Z1, KCTD12, ITGA2B, CHMP2B, PPP3R2, RPS3, POLR1F, TBX1, PTK2B, H4C6, MUC21, RASSF2, NR1H2, RAMP3, CNTN1, BCL2L13, MCOLN1, RAB15, LIN28A, SIRT2, GABBR2, PGAM4, RELA, SRCIN1, GNAS, H3C10, ALKBH5, TRAPPC10, PSMD3, NKX2-2, SLC22A1, MT3, MAP2K2, ACVR1, DMBX1, PSMA2, COQ5, USP17L3, EPHA2, EPHB3, ITPR2, CNTF, DCSTAMP, PLD2, RYR2, PDE3A, IFNA8, RETN, NUP205, GNGT2, ODF2L, GET1, PSD, RXFP2, PELO, NAGPA, RBMY1B, PDE2A, HSD17B7, RAVER2, EHHADH, AIF1, P2RX7, PTAFR, TEN1, ACOX2, COL1A1, RAB33B, GPR173, PINX1, SLC22A11, NDEL1, APOA4, SLC20A2, RAB21, LHX8, ANGPTL8, SYT4, BHLHA15, CTNNB1, TNFSF4, LRP5, STRAP, SEMA6A, TBK1, KHDRBS1, ICAM1, CLTA, NOTCH3, SEPHS2, KLF7, TRAF4, PLEKHB1, TACR3, NBN, ROBO1, COL4A3, OR4D6, CMTM3, DNAJC27, NEUROG1, APAF1, DCC, GP1BA, RPL10A, CPEB4, TRIP12, OPRL1, HOPX, PTPRC, FGF9, LRRC7, NR2E3, STAMBP, MAPK14, ANK1, MYC, ATF5, GRB2, NKD1, CEMIP, TRPC3, GCLC, NSG2, IP6K2, CCR7, SEMA4A, PTGDS, PPARD, POM121, NKAP, PPBP, TSPAN17, IGF1, GUCA2B, CYP27B1, HRH3, KCNB1, OR2AK2, KLF15, OR2I1, SMAD3, PARK7, WRAP53, PROK2, MAP4, NFKBIE, AURKB, INHBB
Column: pone.0200003.s006.txt--Unnamed_597

Genes (255): NT5C3B, PREX1, GAK, CHMP2B, SLN, APP, H4C8, PRKCA, FPR1, BIN1, TSPY1, H3-3A, SPRY2, OPRM1, ZNF280D, EXOC2, LMBRD1, EZR, GPC1, ELOVL6, ADRA2B, PIBF1, MTNR1B, HSD17B4, RNASEH2B, PTEN, TYR, EAF2, FGFBP1, PLCG2, PPP1R1B, RGN, H4C15, OCSTAMP, CAMK2N1, HSPD1, MATK, SLC17A1, ZFHX3, COX15, CHRNB1, GGTLC1, ARC, KAT2B, KCNH1, ARHGAP45, LIMD1, DIS3L2, NUP37, PSMD1, TRIM67, PLA2G6, SGK1, PDE6G, MMD, SLX1A, EEF1B2, ICAM4, PDE3B, DUSP2, AMBP, VAC14, ITGA2B, RIPK1, SFRP4, CLEC4E, OLFM3, DYNAP, TNFSF8, ESRRB, OR5M10, SCG5, AREG, POLR2B, HPSE, AIPL1, SLC25A16, MAP4K3, ABCC2, TUBGCP3, EFNA5, APPBP2, IRAK1, PGAM1, FGF10, COPE, FLT1, ACTN3, RBBP7, CACNB4, ERCC6, DIS3, NR1H4, COL1A1, CAMK2N2, PSMC1, SQSTM1, ABCA3, MORF4L1, DYNLL2, PALM, SPICE1, SLC18A1, PRKAR2A, CAMK2G, SPHK2, SUCLG2, UQCRQ, MUC12, FGF19, KIF18B, CNTROB, KCNK2, ETV4, FOXP2, ATM, WASHC5, SHARPIN, POLA2, HIF1A, SPTSSA, CCNL2, CCR1, ROCK1, TRAF1, ARHGEF10, USP9X, IL31RA, ATP6V0D2, FBXO7, RFTN2, MCM2, MAML2, ACTC1, BMPR1B, GBX2, HLA-E, FBLL1, SNW1, BAG4, ALG6, DDX56, NEDD9, PLCE1, PAQR3, VPS37D, BID, CCNI, GTF2F1, PLOD2, CLCN3, EN1, EIF4E, TBC1D10C, MAPK9, DGKI, PSMC2, SLC7A10, RNF41, RCC2, SPRR2E, GCG, NEFL, C2CD3, PNO1, TICAM1, CCL5, NDUFS1, SRD5A1, KCNJ2, OXT, ADAM9, GRIN1, RFX2, CAB39, C9, TLK2, IFIT2, MASP1, SERHL2, DVL2, SLC15A5, RP2, COX6B2, RPLP1, NLRP12, PPP2R3A, ESR1, JAK3, DRD3, TPR, GPER1, NDEL1, NR0B1, GDAP1, NME8, PTGS2, GUK1, SEMA6C, GLI2, NBEA, AIMP2, CORO1A, HPR, MAD2L2, SLC5A7, ACO1, AFG1L, LRFN3, SUPV3L1, GTSE1, ZIC3, TENM2, ATP1B4, CHRNA4, GTF2B, FBXO36, PTGR1, SAA1, IFIT1, FOXF2, WDR81, HSPA5, GLI1, DEFB110, JPH2, CFAP96, TPSAB1, MARCKSL1, NKX3-1, CRABP2, IL22RA2, KITLG, RFC3, MYLK3, NDUFA7, RAB33A, CDH1, FADD, PROK2, CARD9, MT3, CUL2, SSBP3, GAREM1, EREG, PRMT5, KCNIP4, WNT9B, SERPINA12, SHISA3, LRFN5, NAP1L3, VPS35, PPIP5K1
Column: pone.0200003.s006.txt--Unnamed_598

Genes (255): CDC26, KLHL6, NUP205, TMED2, IFNGR1, CLDN8, OR1N1, ATP6V1C1, PRKAA2, MED30, FZD5, EGFL6, MDFI, SERINC3, KIF6, CARD9, APOA2, ALDH9A1, JUN, TGS1, ZNF268, AKAP14, TMED9, TMED3, TALDO1, GART, GDF6, CCKAR, GREM1, THOC3, SLC44A4, PFN2, ZBTB18, CXCL10, NCMAP, UBA52, ATP6V1F, LRRC15, COX7A2, NOS2, ARSL, THRB, WNT7A, CYP2F1, MTM1, PCSK1N, RABGGTA, UQCRC2, AR, UCN, SEC14L1, GNRH1, USP30, SNX20, JUP, CELA2A, GNB2, KISS1, CRLF3, MBD3L1, DAPK3, RIOK3, DBP, CHP2, TRIB1, DIRAS1, ROCK2, PRPF40B, MRPL20, RPL35, MAP6, TSG101, SPDYE5, ACAD9, PKD2, PRKACB, SCT, AGTR2, ACSL1, MAP3K1, MSH6, OR2V1, PKD1, INHA, EYA1, KCNA10, NUCKS1, NR1H2, MAP2K3, MRPS15, SPATA7, RPL36A, PERP, TBCA, PF4, GPER1, ZFYVE9, HGS, DKK1, FBXL14, CYTH1, UBE2J1, SPRED1, LPO, SECISBP2, SLC35B1, TBC1D3C, FER, EPHB1, MYH10, SGCZ, CHMP2A, RBBP5, CCKBR, PAX2, DCTD, PLK2, STXBP2, JAK3, AKAP5, PGLYRP1, UBC, PSMD2, PRKCB, LRRC7, HTR2A, ST6GALNAC3, HIBADH, OR2AT4, GNAS, ZSCAN5A, KPNA4, PTPN1, SRGN, PTPRG, SOCS6, CYFIP2, NEK2, PTCH1, GHSR, EIF3I, KITLG, LAS1L, CACNA1A, GATA2, SUN1, HELQ, AXIN1, CD1D, MEF2C, COL1A1, GAS7, KIF26B, GATA3, BRMS1, DOCK11, KLF2, MAVS, PSMA6, NFIB, CHRNA7, NME5, CACNA1I, PRAMEF8, TOR1A, IGFBP3, TCIRG1, TOM1L1, ARHGAP32, CDC42SE2, SRPRB, SGPL1, UGT1A6, LRP4, HLA-DRA, HCN4, SLC29A3, FANCA, SOCS4, LMAN1, LIF, NUFIP1, FCER1G, CPNE1, EVI5L, QSOX1, HSP90AB1, NRP2, NCAM1, ZP3, CDK20, TCF12, PDE4B, IDH3A, TCHP, HEG1, TTC8, VANGL2, PGAM5, PSMA3, TTC9C, AKR1D1, NODAL, BMPR2, RAPGEF3, IL21, PLA2G6, NHERF2, DUSP18, PIAS2, NRXN1, TGFB2, GH1, CDC20, SERPINE2, GRPEL2, ICOS, IRF8, KRTAP3-2, WNT10B, NFATC1, SAFB, THBS1, TRAM1, HSPA1A, L2HGDH, ATP6V1B2, NRG3, OR8K3, PRKCZ, SLC25A24, ACOX3, SH3BP4, ANP32B, PTPN22, RAC1, HAP1, ZIC1, EFNA2, PRPF19, INIP, NDST1, MTMR7, P4HB, NDUFAF7, KCNMB2, PRKN, ING5, TFAM, SERPINA3, EGF, SFTPD, EZH2, ADORA2A, SFXN4
Column: pone.0200003.s006.txt--Unnamed_599

Genes (254): FLT3, STARD9, PFKFB1, ANGPT2, PTGER3, LIPF, SPECC1L, GSK3B, GLG1, HSD17B4, DUSP19, KCNB1, KCNV2, SMAD3, OR51D1, SHH, LYG1, COL3A1, PSMD8, ATF2, KLC3, PADI2, PFKFB2, SLITRK6, GPR135, FBXO4, VPS4B, ARL2, APOBEC3F, KHK, FN1, ZNF593, MYOG, NKX2-6, CERS1, CIB1, PACSIN1, AGRN, POR, BMF, ROBO1, KCND3, CBS, PDE4C, FTHL17, FGF21, UNK, ANXA11, STX8, TRIM28, CDAN1, EHD2, SLC17A8, KIN, TRPV1, ASXL1, MYF5, FBH1, FPR1, A2M, UBE2D1, USP43, RERE, NOX3, SMAD1, PSME4, ZFP41, TOP2A, GCG, ETV6, NPC1L1, IDI2, ARID3B, INTS8, GABRG1, ADAM8, ARCN1, PTGER4, UFL1, PDK2, CCNF, ADORA1, NDRG2, SASS6, OR10A7, IFNA10, TAF7L, CSNK1D, KIF5A, GTF2F1, DRD2, APBA1, ZNF675, NFATC1, RPL36A, TDRD3, TNFRSF10C, PER1, IGFBP2, H4C15, MICAL1, AKAP9, GPER1, RAD52, LRRC4B, IFT172, WNT3, ARPC1A, NFKBIL1, ADAM15, TBC1D20, GLT8D1, YAP1, PDGFB, HNRNPA2B1, GATA1, GAL, RPL37A, GOPC, PDZK1, MUC5AC, MLH1, GLMN, NUDT16L1, RPS3A, RAP1A, STXBP5L, CALCOCO1, HSPB1, ATP6V0E2, CASK, SLC25A2, TOP1MT, C1QB, UNC13B, SH3BP5L, HLA-DRB1, CNBP, ROR2, SAA1, EXD2, ASIC2, NOTCH1, EARS2, COL4A3, ZNF90, PKD1L2, UNCX, NTSR1, GOLIM4, PRDM14, MLLT11, IRX5, S1PR2, NBL1, KIF23, BCL6, ATP5F1D, GPI, TRIM25, TET3, ZNF622, CDK7, USH1G, TBC1D10A, KLRF1, DHRS7C, ALX1, ELP1, NUP210L, PTPN22, ACTN2, GSK3A, MRFAP1L1, DTD2, PTPN1, S1PR4, MRPS15, NUS1, CRAT, PRKCD, CPA3, LAT, VTI1B, TAS2R14, HJV, TNFRSF4, ACVR1B, CCAR2, IGFBP3, PDPK1, FBXO6, FZR1, NEUROD2, HLA-DRB5, OGT, HTR1B, NPNT, MTX2, FYN, PPP1R1B, PIK3CB, CLOCK, PSD, ADA, LHX2, RELN, ABL1, PIK3C2A, ITGB1BP1, SCNN1G, FNTB, CD1B, TENM4, LTBR, MAP3K7, IFNL1, CUX1, RUFY1, LETM1, APEX1, SIN3A, TNFSF8, TUBGCP3, ZC3H8, TARDBP, EEFSEC, CAVIN3, DLGAP1, CDK13, BAX, ENSA, RFX1, FAP, ARRB1, DUSP21, RPS10, SHC4, TAOK2, ARAP3, COX8A, C2CD4C, APOA4, APOD, KDM5A, EZR, KCTD17, COL1A1, ATRX, RBM18, HEYL, CEP43, CCDC3, SPIRE2
Column: pone.0200003.s006.txt--Unnamed_600

Genes (257): PRKCE, IL15RA, HLA-DRB4, PRAMEF19, RDH14, UCKL1, DSCAM, THBS2, ZNF148, IL4R, OGT, CCN6, ATG9B, NME5, CRADD, TNNC2, PRPF19, KAT5, KCNQ2, RB1, SOD1, EXT1, GLA, BAG6, PIP5K1A, SLC26A5, MSX1, KDM1A, COX8A, PPP2CB, HSD17B6, DNAJA3, CNR2, PDSS1, ALKBH7, IFNA14, DDX6, EPC1, COX19, ID3, CACNG1, HLA-F, SLC25A17, NRF1, TIFA, VSIG4, PAX2, SMARCC2, OR1D2, KRT5, HS3ST4, THNSL2, SMAD4, FBXO5, MT3, ARHGEF2, POMC, CRLS1, LIMK1, SYBU, NIPSNAP1, PLCH2, PARD6A, PITX3, OR52H1, CYLC1, NOL9, TRUB1, CNOT12, TMEM11, EYS, ARHGAP32, SACK1D, TAX1BP3, KDM5B, MAN2A1, SLC44A3, DHX40, TNF, CHST15, FGG, PDE4D, ACO2, IRAK4, DDB1, ADIPOQ, AXL, NGF, CAMK2N2, KCNJ8, BLOC1S6, IFNGR2, ALKBH1, GAK, IGSF9, CR2, MYL2, ATP6V0D1, MICU1, FGF10, PTPN2, LRRK2, ASIC2, ROBO1, STK39, FREM1, TMEM88, MAGOH, SKP2, ZNF713, CUL2, NEBL, ARRB1, SEMA6B, TYMP, FABP1, GOPC, PKMYT1, CLU, MYRF, PPP2R2A, SERPINI2, CAST, KIF13A, PLEKHG4, ARSL, INPP5K, EDEM3, OR52E2, PALM, RPS19, EPHA4, CCL19, SAA1, ANKRD2, TFRC, MYH3, PPP1R14B, COPS6, SERPINA1, FRS2, SIRT4, TCF7L2, ADM, DNMT3A, PGR, DDX17, ITGAM, CAPG, PLXNB2, PDGFB, SH2D5, DHCR24, KNL1, PTTG1IP, PPT1, CARMIL1, UBE3A, PLA2G5, FBXO43, ADAMTS5, VAMP3, PTEN, ARHGEF38, SOHLH2, PIK3CB, C5AR1, GBP1, VAMP5, LYN, KLC2, EFTUD2, GEMIN5, DCX, RBX1, TICAM1, TNP1, EDN1, HMGCS1, SLC9A1, GNA15, RPL13A, WASL, MAP2K2, RHOB, PCSK2, GPR32, H2AC11, TGFBR3, RNF5, RABL2A, MAGI2, FTHL17, PRDX5, PDGFRA, FADD, CAPZA1, SOX10, PTK6, CPEB4, PGAM5, DOK7, CTSS, MTF2, PLA2G4A, CAV3, BRCA2, HOXD12, MAP1LC3C, HNRNPC, CIB1, MRAP2, CNOT1, CDK12, KIF15, FHIT, RASSF9, YWHAQ, KIR2DL3, CBX8, TCTN3, PSMB5, ERMP1, SRD5A2, GEMIN2, PIK3R3, ITGAV, ABCA7, KCP, GRK4, DYRK2, FDX2, DBNL, HMBOX1, RAD21L1, SYVN1, MMP20, PTK2, EMP3, TRAF5, CBL, PCBD1, RABEPK, SRCAP, SSTR4, MED4, EXOSC5, KCTD8, USF1, STEAP2, C3, RYR3, LPGAT1, CBFA2T2, TADA2A, PASK, SLC17A5
Column: pone.0200003.s006.txt--Unnamed_601

Genes (256): VDR, MLH1, H4C5, SORBS1, MST1, VWC2L, CSNK1D, VEGFA, PCGF2, BCL2L1, FLII, TSSK6, STX12, FDXACB1, RPS12, TACR2, IL34, OLR1, SPIRE1, CYSLTR2, RP1L1, CSF1, ECSIT, ACSL4, BPTF, KISS1R, PDXK, HMGN5, FOXC2, KHDRBS1, ORMDL2, NDUFB4, HACL1, COX8A, INSIG1, RPRD2, PRKCSH, CALHM1, RASAL2, LAMP1, SH3GLB1, PRKCG, CISH, TP73, CCNB3, POLB, BCL2, NRARP, SLC11A1, ANOS1, OR10T2, GRK7, IFNGR1, HSFX1, P2RX7, MAGI2, RHOB, GTF2H2, GBP5, SAP30, ASH1L, BNIP3L, CNIH2, APOC2, RPL10A, ZMYND8, TAPBP, SEC61G, SOX18, SLC8A2, CORO1A, MADD, KANK1, SYK, KPNB1, CTSF, NCOA1, KDM1A, TRIOBP, RHOBTB3, NCAPD2, PGAP1, F2RL3, POLQ, ATAD2, CD244, DCC, TOMM5, DAXX, HJV, GRK1, LBX1, MAP3K2, PRDM12, HIGD1A, PDE7A, GLUD2, PAFAH1B1, TBX18, TEK, S100A11, GABARAP, GLI1, SHTN1, CRBN, CDKN1B, RAPH1, ZPBP2, WNT8A, TUSC3, BTRC, RASA1, FUT8, NLRP12, PATL1, NUP93, CLCN6, BMPR1A, ITIH5, TFR2, S1PR2, FEM1A, ARL3, IL17A, MBD3, MOGAT1, ATP6V0D1, TOP2A, BMP6, AP3B2, WNT4, TRIB3, CXCL6, ZNF202, ATP6V0E1, TFB1M, PPP3CA, H2AC4, CDIPT, WFDC10B, ODAD2, STAR, CHD2, SREBF1, CRTC3, GCH1, PKHD1, ELANE, TRIM13, KIF26B, IL21, IDH1, AHSG, IKBKG, HAND1, RAB11FIP5, SLC14A2, KRIT1, AGER, ADORA2B, IFNB1, CNOT11, BNIP3, CSTA, CLIP2, HMGN1, CUL3, CCL16, CDH1, IMPDH1, EDNRA, PRKCI, SPP1, TADA1, HMBOX1, BMP1, CERT1, BCL11A, LNPK, ADCY3, PRELID3A, OR4D5, GABRA2, PSMB10, SLC18A3, IL2RA, MRPL35, PTGS2, PSMD2, CCL3, TBC1D4, COQ9, TAL1, SYNPR, CCL4, HERPUD1, BNIP2, GRK6, JUP, ABCB1, ADA, RAB25, CRY1, NFE2L2, CLDN5, PLPPR4, AP2M1, BBC3, SIGMAR1, TGFB1, PPP1R26, RBCK1, KCNT1, ACMSD, PLA2G6, IKZF3, FLNA, LTK, IRF1, LAMP3, RBM4, NEK4, BAD, CEPT1, AKT2, RPS6KA2, LRP1, ANXA9, ACTN4, PEX26, HLA-B, PCCB, PRLHR, AP1B1, ISY1, OR8B3, PRKCA, NDUFA13, ANXA2, CDY2B, YJU2B, YARS2, HS6ST1, RPL30, SMAD7, CUL9, RNF114, ZNF549, OR2A7, SOX10, NFATC4, NSF, ABI2, SPON2, OTULIN, LPAR1
Column: pone.0200003.s006.txt--Unnamed_602

Paper: PMC6049916 (part 112 of 145)
